Paper: PMC12865340
Source: Rummagene, which extracts columns of genes from supplementary tables. Genes are given as human symbols even where the study used another organism, and not in the table's order.

Column: medinform_v14i1e80057_app3.pdf-4-H84
Genes (9): KRT86 KRT73 KRT83 KRT77 KRT76 KRT74 KRT78 KRT75 KRT79
